Gene lists read by software from the paper's tables and supplementary files (Rummagene). Names were converted to human gene symbols, whatever the organism studied; row order is not kept.

Genes (498): A2ML1, A4GALT, ABCA12, ABTB3, ACKR3, ACTG2, ADA, ADAM12, ADAM19, ADAMTS16, ADAMTS4, ADAMTSL1, ADK, ADM, ADORA2B, ADRB2, ADSS1, AIF1L, AIM2, AKR1C2, ALDH1A3, ALPK2, ALPP, AMIGO2, ANGPTL2, ANGPTL4, ANKRD1, ANLN, ANXA1, ANXA8, ANXA8L1, APCDD1L, APLN, AQP9, AREG, ARHGAP23, ARHGEF19, ARHGEF4, ARL4C, ARL4D, ARSI, ATAD2, ATP8B3, AURKB, AXL, BAG2, BASP1, BCAT1, BCL11A, BIRC5, BMAL2, BMP6, BNC2, C1QTNF6, C5orf46, CAV1, CBX2, CCL2, CCN1, CCN4, CCNB1, CCNB2, CCNE1, CCR1, CD109, CD209, CD274, CD44, CD80, CD86, CDA, CDC20, CDC45, CDCA4, CDH2, CDH26, CDK5R1, CDK6, CDKN2A, CDKN3, CDT1, CEBPB, CEL, CENPH, CENPW, CERCAM, CFAP20DC, CFB, CHI3L1, CHST11, CHST6, CILP, CITED4, CKAP2L, CLCA2, CLCA4, CLEC2B, CLMB, CLMP, CNTNAP2, CNTNAP3, COL11A1, COL12A1, COL1A1, COL1A2, COL22A1, COL3A1, COL4A5, COL4A6, COL5A2, COL5A3, COL6A1, COL6A2, COL6A3, COL7A1, COL8A1, COLEC12, CP, CPXM1, CRABP2, CRLF1, CST6, CSTA, CTHRC1, CTRL, CTSK, CTSV, CXCL10, CXCL11, CXCL12, CXCL13, CXCL9, CYP24A1, DCBLD2, DCUN1D5, DDIAS, DDIT4, DDX19B, DENND2C, DEPDC1, DES, DKK1, DLGAP5, DMKN, DNAH11, DNAJB5, DNER, DPT, DSC3, DSE, DSG3, DUSP2, DYNLT2B, DYSF, E2F7, EGF, EGFL6, EGFR, EIF4EBP1, ELF5, ELFN2, EMP1, EMP3, ENO1, EPYC, EREG, ERMN, ERRFI1, ERVMER34-1, ETNK2, EVA1A, FABP5, FAM20A, FAM234B, FANCB, FAP, FAT2, FAT3, FCGR2A, FDXR, FGF7, FGFBP1, FHOD3, FIBIN, FJX1, FN1, FNDC1, FOSB, FOSL1, FOXJ1, FOXM1, FPR2, FPR3, FRMD6, FSCN1, FST, FZD6, G0S2, GAPDH, GAS1, GBP5, GBP6, GFPT2, GGH, GINS2, GINS4, GJA1, GJB2, GJB5, GJB6, GLIPR1, GNA15, GPM6B, GPR176, GPR37, GPR68, GPR87, GREM1, GSDMC, GXYLT2, HAPLN1, HAS2, HAS3, HCAR2, HCAR3, HERC5, HES2, HJURP, HK3, HMGA2, HOMER1, HOMER3, HSPA6, HYCC1, ICAM1, IDO1, IFI44L, IFIT1, IFITM1, IFITM10, IGF2BP1, IGFBP6, IKBIP, IL1A, IL1B, IL20RB, IL2RA, IL6, INHBA, IQCJ-SCHIP1, IRX3, ISG15, ITGA5, ITGB3, ITPRIP, JAG2, JPH2, KANK4, KCNMB4, KIF18A, KIF20A, KIF23, KIF2C, KLC1, KLC3, KLHDC7B, KLHL4, KLK6, KLK8, KLRK1, KRT13, KRT14, KRT15, KRT16, KRT17, KRT4, KRT5, KRT6A, KRT6B, KYNU, L1CAM, LAMA1, LDHB, LDLRAD3, LGALS1, LGALS7B, LIMS1, LOX, LOXL2, LOXL4, LPAR1, LRRC15, LY6D, LY6K, LYPD3, LYVE1, MAD2L2, MAMDC2, MAPK11, MAPK12, MCM10, MCM2, MEDAG, MEFV, MICALL1, MLLT11, MMD, MME, MMP13, MMP2, MMP3, MMP9, MRC1, MRC2, MROH6, MRPL30, MT1E, MT1X, MT2A, MTBP, MUC16, NABP1, NCAPH, NCCRP1, NDRG1, NECTIN1, NETO2, NLRP2, NOD2, NRG1, NRIP3, NRP2, NT5E, NUF2, ORC1, ORM1, P4HA3, PACSIN3, PADI1, PADI3, PAEP, PAPPA, PARD6G, PAX9, PBK, PDCD1LG2, PDGFRL, PHACTR3, PHLDB2, PI15, PKP1, PLAG1, PLAU, PLEKHG5, PLK4, PLOD2, PLTP, PLXNA1, PMAIP1, POSTN, PPFIA4, PPFIBP1, PPP2R2C, PRAME, PRNP, PRR11, PRRX1, PRSS23, PSAT1, PTGES, PTGS2, PTHLH, PTPN13, PTTG1, PTX3, PXDN, PXMP2, PYGL, RAB23, RAB31, RAB38, RAC2, RAD54L, RAET1L, RARRES1, RDX, REG1B, RGS2, RHOV, RIMKLB, RND3, ROS1, RPP40, RRAD, RRAS2, RSPO3, S100A2, S100A8, S100A9, SACK1A, SAMD4A, SCEL, SELE, SEMA3A, SEMA3D, SERPINA3, SERPINB2, SERPINB3, SERPINB4, SERPINB9, SERPINE1, SGK1, SIGLEC1, SIK1, SIX4, SLC15A2, SLC16A10, SLC16A3, SLC20A1, SLC2A3, SLC2A9, SLC37A2, SLC38A5, SLC39A8, SLC7A5, SLCO1B3, SLITRK6, SMN2, SMOC1, SNAI2, SNCG, SOSTDC1, SP6, SPHK1, SPOCD1, SPRR1B, SPRR3, SRPX2, ST6GALNAC2, ST6GALNAC5, STC1, STC2, STK17A, STMN3, SULF1, SYT12, TBC1D2, TDO2, TENM2, TENT5B, TFAP2C, TFPI2, TGFB2, TGFBI, TGM2, THBD, THBS1, THBS2, TIGIT, TK1, TMEM132A, TMEM158, TMPRSS11E, TNC, TNFAIP6, TNFRSF6B, TNNI2, TNNT1, TNS4, TP63, TPD52L1, TPX2, TREM1, TRIP13, TRPS1, TTK, TUBB6, TWIST1, TYMP, TYMS, UBE2C, ULBP2, UPK3B, UPK3BL1, UPP1, VASN, VEGFC, VGLL1, VGLL3, VSNL1, WARS1, WDHD1, WNT10A, WNT7A, WNT7B, WNT9A, YBX3, ZBED2
Column: NIHMS1514164-supplement-3.xlsx-Table_S2-Table_S2_Squamous-PDA_identity_signature_Related_to_Figure_1
Caption: expression signatures that discriminate squamous from progenitor cell identity in this disease (Figure 1E; **Tables S2**)

Genes (497): A1CF, A4GNT, ABCA3, ABCC3, ABCC8, ACE2, ACER2, ACHE, ACKR4, ACY3, ADCYAP1, ADGRG7, ADH6, ADRA2A, AGR2, AGR3, AHCYL2, AKAP19, AKR1B10, AKR7A3, ALDH2, ALDOB, AMBP, AMN, ANG, ANKFN1, ANKS4B, ANO5, ANXA10, ANXA13, ANXA4, AOC1, APOA4, APOB, APOBEC1, APOD, AQP5, ARFGEF3, ARHGAP6, ARHGEF38, ARSL, ASPHD2, ASRGL1, ATP10B, ATP13A4, ATP2A3, ATP7B, AZGP1, B3GALT5, B3GNT6, B3GNT7, BAAT, BAIAP2L2, BCAS1, BCL2L14, BCL2L15, BCO1, BEND7, BEX1, BLNK, BMP4, BNIP5, BTNL3, BTNL8, BTNL9, C1QTNF7, C1orf115, C2orf72, C4BPA, C4BPB, C9orf152, CA13, CA8, CACNA1D, CADPS, CALML4, CAMSAP3, CAPN13, CAPN5, CAPN6, CAPN8, CAPN9, CARD11, CASR, CCDC198, CCK, CCL15, CDH17, CDHR2, CDHR5, CDX2, CEACAM5, CEACAM6, CEACAM7, CENPV, CFC1, CFTR, CGN, CHDH, CHGA, CHGB, CHIT1, CHST4, CIDEC, CKMT1A, CKMT1B, CLCA1, CLDN18, CLDN2, CLDN23, CLRN3, CMBL, CNKSR2, CNNM1, COBL, COL9A1, COLEC11, COLGALT2, CPLX2, CRACD, CRACR2B, CRB3, CRISP3, CRYL1, CST1, CTSE, CXCL14, CYP2C18, CYP2C19, CYP2C9, CYP2J2, CYP2S1, CYP3A4, CYP3A5, CYP4F12, CYP4F3, CYSTM1, DBNDD1, DCDC2, DCHS2, DDC, DEGS2, DMBT1, DMTN, DNAH2, DNAJC22, DOK4, DPEP1, DQX1, DUOX2, DUOXA2, EDN3, EFNA2, ELAPOR1, ELF3, ENAM, ENTPD2, ENTPD8, EPB41L4B, EPHA10, EPHA7, EPS8L3, ERBB3, ERICH5, ERLN, ERN2, F2RL2, F5, FA2H, FAM174B, FAM177B, FAM3B, FAM3D, FBP1, FCGBP, FER1L6, FFAR4, FGFR4, FHL5, FMO5, FOXA2, FOXA3, FREM1, FREM2, FRZB, FUT2, FUT3, FUT6, FXYD2, G6PC2, GABRA2, GABRB3, GAD2, GAL3ST1, GALNT4, GATA4, GATA6, GC, GCG, GCKR, GCNT3, GDA, GIPC2, GJB1, GJD2, GLP2R, GP2, GPA33, GPBAR1, GPD1, GPR160, GPR35, GPRIN2, GPT, GPX2, GRP, GSTA1, GUCY2C, HABP2, HEPACAM2, HGD, HHIP, HHLA2, HID1, HKDC1, HMGCS2, HNF1A, HNF1B, HNF4A, HNF4G, HOXA13, HPGD, HSD11B2, HSD17B2, HTR1D, HTR2B, HYAL1, IGSF9B, IHH, IL22RA1, INS, IQGAP2, IRX5, ITIH2, ITLN1, ITPKA, IYD, KBTBD11, KBTBD12, KCNE3, KCNH8, KCNJ16, KCNJ3, KCNK10, KCNK5, KCNMB2, KIAA0319, KIF12, KLF2, KSR2, LDHD, LEFTY1, LGALS4, LGR5, LMO3, LRRC19, LRRC31, LRRC66, LRRC75A, LYZ, MEP1A, MGAM2, MGAT3, MIA2, MISP, MLPH, MNX1, MOGAT2, MRAP2, MS4A8, MSLN, MSMB, MTMR11, MUC1, MUC13, MUC17, MUC3A, MUC5AC, MUC6, MUCL3, MYCN, MYO1A, MYO7B, MYOM1, MYRF, NCMAP, NEB, NEURL1, NEUROD1, NHERF4, NMNAT2, NMUR2, NOSTRIN, NOX1, NPC1L1, NPDC1, NPIPA5, NPNT, NPSR1, NR0B2, NR1I2, NR3C2, NRG3, NXF3, OCLN, ODAM, OLFM4, ONECUT1, ONECUT2, ONECUT3, OTC, PAPPA2, PAQR8, PARM1, PBLD, PCDH20, PCSK1N, PCSK2, PDE11A, PDX1, PDZK1, PGC, PGCKA1, PHGR1, PIGR, PIK3C2G, PIP5K1B, PIWIL1, PKDCC, PLA2G10, PLAC8, PLCB4, PLCE1, PLCH1, PLEKHA6, PLEKHB1, PLEKHS1, PLLP, PLS1, POF1B, POU2AF3, POU2F3, PPP1R14D, PPP1R1B, PPY, PRAP1, PRDM16, PRR15, PRR15L, PSAPL1, PTCH1, PTPRH, PTPRN2, PTPRT, RAB3C, RALGPS1, RAP1GAP, RAPGEFL1, RASSF6, RBP4, RDH5, REEP1, REG4, REPS2, RETREG1, RGS6, RGS7BP, RNASE4, RNF128, RNF183, RNF186, RNF39, ROBO2, RPS6KA6, S100P, SACK1E, SAMD5, SCG3, SCGB2A1, SCGN, SCIN, SCN7A, SCTR, SELENBP1, SEMA4G, SERPINA4, SERPINA6, SEZ6L, SFRP5, SFTA2, SFTPA2, SGK2, SGPP2, SH3BGRL2, SHH, SHROOM3, SI, SIM2, SLAIN1, SLC10A5, SLC19A3, SLC1A1, SLC26A3, SLC26A9, SLC27A2, SLC28A2, SLC30A8, SLC38A11, SLC39A5, SLC3A1, SLC40A1, SLC44A4, SLC45A3, SLC4A4, SLC5A1, SLC6A19, SLC6A20, SLC7A4, SLC9A2, SLC9A3, SMIM24, SMPD3, SOWAHA, SPDEF, SPINK1, SPINK4, SPIRE2, SST, SSTR1, ST6GALNAC1, ST8SIA3, STXBP6, SULT1B1, SULT1C2, SYT13, SYT4, SYTL5, TESC, TFF1, TFF2, TFF3, THSD7B, TINAG, TJP3, TLDC2, TM4SF20, TM4SF4, TM4SF5, TMC5, TMEM130, TMEM150B, TMEM178B, TMEM38A, TMEM45B, TMPRSS15, TMPRSS2, TMPRSS3, TMT1B, TNFRSF11A, TOX3, TPD52, TRIM15, TRIM31, TRIM54, TRNP1, TRPV6, TSPAN8, TTC39A, TTR, UGT1A1, UGT1A10, UGT2A3, UGT2B15, UGT2B7, UNC5CL, USH1C, VGF, VIL1, VILL, VIP, VIPR1, VNN1, VSIG1, VSIG2, ZBTB7C, ZFPM1, ZG16B
Column: NIHMS1514164-supplement-4.xlsx-Table_S3-Table_S3_Progenitor-PDA_identity_signature_Related_to_Figure_1
Caption: discriminate squamous from progenitor cell identity in this disease (Figure 1E; Tables S2 and **S3**)

Genes (56): ADORA2B, AK4, ANXA8, ANXA8L1, AREG, ARL4D, CCL20, CFAP20DC, CLMB, COL17A1, COL27A1, CSF2, CSRP2, CSTA, CXCL1, CXCL8, CYP27B1, DUSP7, FJX1, FSCN1, GJB5, GPR153, HAS3, HOMER3, HRAS, IL1B, IL6R, IRF6, KLK11, KRT14, KRT5, LAPTM5, LPXN, MFSD2A, NRG1, PLCH2, PLEKHG5, PROCR, PTHLH, RAB38, RAC2, RASSF10, S100A2, SDC1, SFN, SH2D5, SLC2A9, SLC37A2, SMTN, SOX7, SPRR1B, STC1, THSD1, TMEM40, XDH, ZNF219
Column: NIHMS1514164-supplement-7.xlsx-Table_S6-Table_S6_TP63_target_genes_and_their_associated_TP63_ChIP-seq_peak_Related_to_Figure_6
Caption: gene be located near a peak of TP63 occupancy detected by ChIP-seq (Figure 6A; **Table S6**)

Genes (15): ADORA2B, AK4, AREG, ARL4D, CCL20, CXCL1, CXCL8, HAS3, HRAS, IL6R, LPXN, NRG1, PTHLH, S100A2, STC1
Column: nihms-1514164.nxml--Putative_Np63_Target_Gene
Caption: as HRAS and CXCL8 (Grabocka et al., 2014; Young et al., 2013) (Figures 6B–6D; **Table 1**)  ∆Np63 Target Genes with Oncogenic PotentialS100A2CXCL1STC1PTHLHCCL20CXCL8NRG1ARL4DIL6RHAS3AREGLPXNAK4ADORA2BHRAS

Genes (802): AASDHPPT, ABAT, ABCC4, ABHD17C, ACADM, ACTR2, ACVR1B, ADAR, ADAT2, ADH7, ADRB2, ADTRP, AEBP2, AFAP1, AGL, AGMAT, AGO2, AGPAT4, AGTPBP1, AIM2, AKAP11, AKR1C2, AKR1E2, ALCAM, ALDH1L1, ALG10, ALKBH8, AMBN, ANAPC13, ANK3, ANLN, ANO1, ANXA10, AP1M2, APPL2, AREG, ARF6, ARHGAP1, ARHGAP24, ARHGAP42, ARHGAP5, ARHGEF16, ARK2N, ARL4A, ARL4C, ARL4D, ARSJ, ARTN, ASAP1, ATF2, ATF7IP, ATP10D, ATP11B, ATP23, ATP2B1, ATP8B1, ATRN, ATXN10, B4GALT7, BANK1, BAP1, BARD1, BASP1, BBX, BCAS2, BCAS4, BCL2, BCL2L11, BDNF, BEX3, BICD2, BIRC3, BMAL1, BMP2, BMP3, BMP7, BMPR1B, BNC1, BUB1, C16orf54, C2CD5, C6, C6orf163, C8orf48, CA8, CACHD1, CACNA2D3, CALM1, CAMK2D, CAPNS2, CAPRIN1, CASP1, CASZ1, CAV2, CAVIN1, CBLB, CBLN2, CCDC80, CCDC85C, CCN1, CCNB3, CD274, CD44, CD99L2, CDC42EP3, CDC5L, CDCA7L, CDH19, CDH2, CDH3, CDK14, CDK17, CDYL, CEBPB, CELSR1, CEP126, CEP128, CEP162, CEP97, CERS6, CES1, CFAP251, CFAP263, CFL2, CHCHD6, CHORDC1, CITED2, CITED4, CLASP1, CLDN1, CLIC5, CLXN, CNOT12, CNTN1, CNTN6, COG3, COL4A6, COL7A1, CORO1C, CPA5, CPAP, CRIM1, CRISPLD1, CRKL, CRNN, CRP, CRYL1, CRYZ, CSNK1E, CST1, CST7, CST8, CTDP1, CTNNBIP1, CTSC, CWC27, CYB561A3, CYP4A11, CYRIA, DACH1, DAD1, DCP2, DDX53, DDX59, DDX6, DESI2, DHX35, DHX8, DIPK1A, DLAT, DLG1, DLL1, DMRT3, DMXL2, DNAH14, DNAJC1, DNAJC15, DNAJC19, DOCK4, DRAM1, DROSHA, DSC2, DSC3, DSE, DSG1, DSG2, DST, DTNA, DTYMK, DUSP6, DYNLRB2, ECI2, EDAR, EDN1, EEA1, EED, EFHD2, EFNB2, EFR3A, EIF3F, EIF3H, ELOVL5, ELOVL6, EMC4, EMP2, EN1, ENGASE, EPC2, EPPK1, EPS15, EREG, ERVMER34-1, ETS2, ETV6, EXOC2, EYA2, EYA4, F2R, FAM120B, FAM13A, FAM174A, FAM241A, FAM53B, FANK1, FAT1, FAT2, FBLN1, FBXL14, FBXW7, FEM1B, FGF7, FHOD3, FJX1, FLI1, FMN1, FNBP1, FOXA1, FOXA2, FOXD1, FOXJ3, FOXN3, FOXN4, FOXO1, FOXP1, FRMD4A, FRMD6, FST, FUT8, FYB1, FZD1, G2E3, G6PC2, GABARAPL1, GADD45A, GALC, GATA3, GBE1, GCLC, GIMAP8, GJA10, GLP1R, GLUD1, GLUD2, GLUL, GOLPH3, GPATCH2, GPC1, GPM6A, GPR137B, GPR153, GRHL2, GRIA4, GRK5, GSAP, GXYLT1, HACE1, HAS2, HBD, HCAR2, HCAR3, HDAC9, HEBP2, HEMK2, HERC3, HK2, HMCN1, HMGA2, HMGN5, HNMT, HOOK1, HPGD, HS6ST1, HSBP1, HSD17B7, HTR7, HTT, IBSP, ID3, IGF1R, IKZF2, IL12A, IL15, IL17RA, IL1A, IL1R2, IL20, IL6, INHBA, INO80C, INSL4, INSL5, IPCEF1, IRF1, IRF2, IRF5, IRF6, IRS1, IRS2, IRX3, ITCH, ITGA1, ITGB3BP, ITPR2, JAG1, JARID2, JPH1, JRKL, KBTBD6, KCNG1, KCNJ15, KCTD12, KCTD8, KDM1A, KHDC1, KIAA1586, KIF13A, KIF20B, KIF21A, KIRREL1, KLF5, KLF7, KLHL13, KLHL38, KLRF1, KRAS, KRR1, KRT17, KRT5, KRT6A, KRT79, KRTAP17-1, KYNU, LAPTM5, LARP6, LCP1, LGALS8, LGMN, LGR4, LHFPL2, LHFPL6, LIMCH1, LIPC, LIPG, LMBR1L, LMO7, LOXHD1, LPAR1, LPAR3, LPCAT2, LPL, LPP, LRATD2, LRCH3, LRFN2, LRIG3, LRRC10, LRRC3B, LRRFIP2, LRRK2, LTBP2, LY6K, LYPD6B, MAF, MAGEA1, MALL, MANBA, MANSC1, MAP2, MAP2K6, MAP3K5, MAP3K9, MAPK8IP3, MARCHF1, MARCKS, MARK1, MAST4, MBIP, MBNL1, MC4R, MCPH1, MDFIC, ME1, MECOM, MED14, MED21, MED30, MEIS1, MEIS2, METTL15, METTL16, MINDY2, MIS18BP1, MKKS, MLF1, MME, MMP13, MNS1, MOCS2, MON1B, MORC2, MPHOSPH6, MRPL3, MSR1, MTSS1, MTSS2, MTUS1, MTX2, MYC, MYL12B, MYO1B, MYO1D, MYO3A, NAA30, NAA38, NAALADL2, NARS2, NAV2, NCK2, NCKAP1, NDFIP2, NDUFB9, NDUFV2, NEBL, NEDD1, NEDD4, NEDD9, NEIL3, NENF, NFATC1, NFATC2, NFE2L2, NFIL3, NOD1, NOSIP, NOX4, NPAS3, NR5A2, NRG1, NRIP1, NRP1, NT5E, NUAK1, NUAK2, NUDT5, NUFIP1, NXN, NXT1, OAT, OPRM1, OR10W1, OR1A2, OR5B17, OR5H2, OR5P3, OXR1, P2RY1, P2RY12, PABPC1, PACSIN2, PADI1, PAFAH1B1, PAK1, PANX1, PAPLN, PARD3, PAX9, PCED1B, PDGFA, PDGFD, PDLIM1, PDP1, PEBP4, PEDS1, PEX10, PEX13, PEX14, PHEX, PHKB, PHLDA1, PHLDB2, PHLPP1, PI4KA, PICALM, PIGC, PIK3C2G, PITPNB, PJA2, PKIB, PKNOX1, PKP1, PLA2G2C, PLA2G4A, PLCZ1, PLEKHM2, PLK2, PLXNA1, PMAIP1, POLI, POLR1E, POMZP3, PPDPFL, PPFIBP1, PPIF, PPP1R14C, PPP1R3C, PPP4R1, PRCP, PRDM8, PRDX5, PREP, PRICKLE1, PRIM2, PRIMA1, PRKCB, PRKCH, PRNP, PRSS23, PRSS3, PRXL2A, PSG2, PSG6, PSIP1, PSMG1, PTDSS1, PTGS2, PTHLH, PTK2, PTPN13, PTPRK, PTPRQ, PTPRU, PUDP, PWP1, QSOX1, QTMAN, RAB11FIP4, RAB12, RAB18, RAB20, RAB31, RAB38, RAB3GAP2, RABGAP1L, RAC2, RANBP17, RAP1B, RAP2B, RAPGEF2, RASA1, RASEF, RASSF9, RB1CC1, RBMS1, RCVRN, RER1, RERE, RFC3, RFX3, RFX6, RFX8, RGCC, RIMS1, RIMS2, RIOX2, RIPPLY2, RNASE7, RNASEH2B, RND3, RNF13, RNF144B, RNF152, RNF217, RNH1, RNLS, ROBO1, RPL22L1, RPS6KA4, RRP15, RTKN2, RTL10, RTTN, S100A9, SAXO1, SCAMP1, SCARA3, SCN1A, SCPEP1, SEC61B, SEMA3A, SEMA3C, SERGEF, SERPINB13, SERPINB2, SERPINE2, SERPINF1, SERPINH1, SESN1, SESN3, SETBP1, SFSWAP, SGMS1, SH3GL2, SH3GL3, SH3PXD2A, SH3RF1, SHANK2, SHC3, SHISA2, SHQ1, SIK1, SIPA1L1, SIRPB1, SKAP1, SKAP2, SKI, SLC22A23, SLC25A21, SLC25A46, SLC35C1, SLC35F4, SLC36A4, SLC38A1, SLC38A4, SLC39A10, SLC45A4, SLC5A12, SLC7A2, SLCO1B1, SLITRK6, SMARCA2, SMC5, SMIM2, SMIM30, SNCA, SNX19, SNX25, SOCS3, SOCS5, SOCS6, SORBS2, SOX2, SOX4, SOX5, SOX9, SP4, SPAG16, SPANXB1, SPATA31A6, SPATA31A7, SPATS2, SPATS2L, SPIN1, SPIN3, SPIRE1, SPTLC3, SREK1IP1, SRGAP3, SRPK2, SRSF5, ST3GAL1, ST6GALNAC2, ST6GALNAC5, STIM2, STK17A, STK17B, STMP1, STON2, SULT1A1, SUMO4, SVIL, SWAP70, SYK, SYNDIG1, SYNE1, SYNE2, SYNGR2, TAB2, TAB3, TARS1, TAS2R42, TASP1, TBC1D7, TCIM, TDRD1, TDRD3, TEAD1, TENT4A, TET2, TFAP2A, TFG, TFPI, TGFBR2, TGOLN2, THEM4, THEM6, THNSL1, THOC3, TIAM1, TIMP3, TKTL2, TLE3, TLK1, TM2D1, TMEM135, TMEM154, TMEM185B, TMEM213, TMEM40, TMEM47, TMEM71, TMPO, TMPRSS11E, TMTC3, TMX1, TMX3, TNFRSF10B, TNNT3, TNRC6A, TNS4, TP63, TPBG, TPD52, TPD52L1, TPM1, TPST2, TRAF6, TRIM29, TRIM32, TRIM61, TSPAN2, TTBK2, TTC14, TXNRD1, TYR, UACA, UBAC2, UFM1, UGCG, UNC45B, UNC80, USP22, USP31, USP46, UST, UTP18, UTRN, UXS1, VAPB, VCX3B, VEGFA, VEGFC, VGLL1, VRK1, VTI1B, WARS2, WASL, WDFY2, WSB1, WWC1, XDH, XKR9, XPOT, XRCC3, XRN2, YARS2, ZBED2, ZBTB38, ZC2HC1A, ZDHHC13, ZFAND5, ZMAT3, ZNF217, ZNF319, ZNF385A, ZNF641, ZNF704, ZNF705B, ZNG1F, ZSCAN2, ZSCAN30, ZSCAN5A, ZSWIM2
Column: NIHMS1514164-supplement-6.xlsx-Table_S5-Unnamed_4
Caption: cluster, which identified 1,336 regions that we termed ‘‘squamous elements’’ (Figures 2B and 2C; **Table S5**)

Paper: PMC6296757
